Paper: PMC7475042
Source: Rummagene, which extracts columns of genes from supplementary tables. Genes are given as human symbols even where the study used another organism, and not in the table's order.

Column: msaa104.nxml--Locus
Caption: NOTCH2NOTCH2NLRNOTCH2NLANOTCH2NLBNOTCH2NLC
Genes (5): NOTCH2NLR NOTCH2NLC NOTCH2NLA NOTCH2NLB NOTCH2
